Paper: PMC12470582
Source: Rummagene, which extracts columns of genes from supplementary tables. Genes are given as human symbols even where the study used another organism, and not in the table's order.

Column: jpm-15-00395.nxml-Table_1-Gene
Genes (10): CRHR2, FTO, GLP2R, MC4R, MRPS30, MTNR1B, PIK3R1, PURG, SHQ1, SLC2A2
